Paper: PMC3330120
Source: Rummagene, which extracts columns of genes from supplementary tables. Genes are given as human symbols even where the study used another organism, and not in the table's order.

Column: v1.xml-Table_1-2
Genes (52): FSTL1 RTN4 CDS2 MLLT3 EFNB2 ARL4C FNDC5 APPL1 MORF4L2 SLC2A1 SYCP2 ENAH SMAD2 UCP3 JPT1 EIF2S2 RBFOX1 UGGT1 UBFD1 CLIP4 MAP3K3 JUNB MXD1 THBS1 CALM1 ACSL1 LRRC59 SLC6A6 PJA2 XPO1 HLF EDEM1 WDR1 CELF2 RRAS2 TMEM158 DCAF7 CHKA KLHL2 SLC39A14 PLPP1 SLC40A1 UCHL1 STRBP BMPR2 ING1 TBL1XR1 INCENP SENP2 SNAP23 CALR COL3A1
